Paper: PMC13746512
Gene lists read by software from the paper's tables and supplementary files (Rummagene). Names were converted to human gene symbols, whatever the organism studied; row order is not kept.

Column: 13058_2026_2351_MOESM2_ESM.xlsx-Sheet1-ID
Genes (176): ACO1 ACOT7 ACSL1 ACSL5 ADAM12 ADAM8 ADD3 AK4 AKR1C1 AKR1C3 AKT3 ALDH1A1 APOBEC3B APOC1 ARID5B ARRDC3 BCL6 BHLHE41 BMP6 C3 CA12 CAVIN1 CCL13 CCNB2 CD200 CD209 CD302 CD36 CEMIP CES1 CFB CLGN CLIP4 CPED1 CPM CRIM1 CSRP1 CTNNAL1 CTSD CX3CL1 CXCL10 CXCL11 CXCL2 CXCL9 DAB2IP DCTPP1 DNASE1L3 DOCK11 DUSP1 DUSP6 ECHDC1 EDN1 ENPP2 ETS2 ETV5 F13A1 F3 FCGR3A FGL2 FMNL2 FN1 FOXC1 FOXN3 GALNT6 GPR68 GPX3 GSN H2AX H2BC5 IL6 INHBA ITPR1 JPT1 JTB JUN KANK1 KCNK6 KCTD12 KLF10 KLF2 KLF4 KLF5 KLF6 LPAR6 LPL LTF MAF MAFF MAML2 MAOA MAP3K20 MARCKSL1 MARCO ME1 MET MGST1 MICAL2 MIF MMP1 MOB3B MRPS12 MT1E MT1X MTHFD2 MUCL1 NCOA7 NIBAN1 NME1 NR3C1 NR4A3 NRP1 OAS2 OAS3 OASL OLFML2B OLR1 PDGFRL PDIA4 PDLIM4 PDZD2 PECAM1 PFKFB3 PGAP4 PKIB PKMYT1 PLAUR PLPP3 PMAIP1 POLR3K PPP1R14A PRR11 PRSS22 PTGER3 PTGER4 QKI RAB31 RCAN1 REEP4 RGCC RGL1 RHOQ SAMD4A SASH1 SDS SELENOP SEPHS2 SERINC2 SERPING1 SESN3 SGK1 SIK2 SLC16A6 SLC39A11 SOCS2 SOCS3 SOX17 SPINT1 SPP1 STAT5A SYNPO2 TBC1D4 TFPI TGFBR2 THBD TIPARP TLR4 TMED3 TMEM132A TMEM255A TMEM273 TMT1A TUBB6 WLS ZEB2 ZFP36 ZFP36L2
